Gene lists read by software from the paper's tables and supplementary files (Rummagene). Names were converted to human gene symbols, whatever the organism studied; row order is not kept.

Genes (6): GAPDH, DDR2, LAIR1, C1QBP, CALR, DDR1
Column: 41598_2018_Article_23240.nxml--Gene
Caption: the internal control. The primer sequences used for real-time PCR are shown in Table **1**  Primers used for PCRDDR1DDR2gC1qRcC1qRBeta1Cd91Cd93LAIR-1GAPDH

Paper: PMC5861131
